Paper: PMC9864693
Gene lists read by software from the paper's tables and supplementary files (Rummagene). Names were converted to human gene symbols, whatever the organism studied; row order is not kept.

Column: molecules-28-00648.nxml--Gene_Name
Caption: of 11 N-glycoproteins in the human tear film proteome during physiological conditions (summarized in **Table 1**)  Glycoproteins and their N-glycosylation sites in the human tear sample pools of healthy individualsLTF√PIGRIGHA2IGHA1AZGP1LACRTJCHAINPIPTFHPSERPINA1
Genes (9): AZGP1 HP JCHAIN LACRT LTF PIGR PIP SERPINA1 TF
